Gene lists read by software from the paper's tables and supplementary files (Rummagene). Names were converted to human gene symbols, whatever the organism studied; row order is not kept.

Genes (97): RC3H2, CACUL1, CELF1, RBM12B, WNK1, INPP5B, SRCAP, ZMYM4, EP300, AP4E1, TET3, GAPVD1, ZFP91, RLIM, NUP50, DDX6, ASXL2, ZNF562, MORC3, HP1BP3, CEP350, EFCAB14, NAA15, LATS1, NSD1, ZNF148, ARID1A, WAC, SBNO1, FBXW2, DDX3X, ZSCAN29, RLF, AP1G1, PKN2, ANKRD13C, UTP11, BCLAF1, CREBBP, KDM5A, AIRIM, STRN, DDX46, SYNCRIP, TRIP12, THRAP3, TRIP11, KDM4A, TNKS2, UBE4A, AGO1, SP1, WASF2, HAPSTR1, DENND6A, OTUD4, TRAPPC10, UBN1, SF3A3, HIPK1, PRDM10, TAF1, CCNT1, CSNK1G1, ZNF805, GPATCH8, LTN1, KPNA6, DICER1, ASH1L, DYRK1A, USP37, MAP3K2, RNF111, HIF1AN, SP3, CREB1, ZSCAN20, IREB2, RBM12, CTDSPL2, GMEB1, ZNF592, PDCD6IP, PDS5A, MIER1, ANKRD17, PUM1, SNIP1, BAZ2A, SCAF11, MCM9, RBM27, TMOD3, USP24, SCYL2, ZBTB11
Column: 12672_2023_738_MOESM12_ESM.docx-0-Supplementary_Table_S3_The_top_100_MTF1-correlated_genes_that_obtained_from_the_GEPIA2_0_database
Caption: Supplementary file 12: Table S3. The top 100 MTF1-correlated genes that obtained from the GEPIA2.0 database

Paper: PMC10307746
